Gene lists read by software from the paper's tables and supplementary files (Rummagene). Names were converted to human gene symbols, whatever the organism studied; row order is not kept.

Genes (10): HEBP1 CCL19 CXCL13 CCL21 CXCR4 CXCL9 GNAI1 CXCL10 HCAR1 CCR7
Column: DM2022-7588084.nxml--MEturquoise
Caption: 10 genes ranked by degree of the protein-protein interaction nodes as candidate hub genes (**Table 1**)  Top 10 in network string ranked by MCC method in MEturquoise and MEblueGene nameSDC2IGFBP5FBN1FSTL1CHRDL1SPARCL1LYZLTFOLFM4TIMP2

Genes (10): LYZ FSTL1 SDC2 SPARCL1 FBN1 TIMP2 IGFBP5 LTF CHRDL1 OLFM4
Column: DM2022-7588084.nxml--Unnamed_3

Paper: PMC9166965
